Gene lists read by software from the paper's tables and supplementary files (Rummagene). Names were converted to human gene symbols, whatever the organism studied; row order is not kept.

Genes (2194): TLCD1, AHCY, TCIRG1, DISP1, RUVBL2, HSPA12B, NGEF, TLCD4-RWDD3, SCARB1, MMAB, IPO4, POLR3K, MTX1, PACSIN3, MRPL52, IGFBPL1, MIPEP, MAGIX, MYBL2, UBXN11, REEP4, TMEM218, NELFB, NAA10, HMBS, DERL3, HSD17B2, TEX15, NMB, UCHL1, TOP6BL, ALKBH7, NCAPG, URM1, MESD, NUP210, MAPKAP1, GON7, ESPL1, PARP1, TAF10, WLS, GJB1, FAM149A, FH, GALNT16, TMEM177, CPNE7, NDUFA2, GYG2, SYT12, RTL8B, AIFM1, SLC25A18, ITPRIPL1, ICAM3, FAM20A, HMGN1, SLC25A14, CSPG5, NEIL3, APPL2, KIF22, ZDHHC24, TUBA4A, VPS51, UTP4, UROS, BEND6, TMEM238, NUP85, MACROD1, CRELD2, CNTNAP3, ARL3, CYP2D7, SYNGR2, ATAD3B, LYNX1, NPTXR, AQP1, ENTPD3, MTG1, TSEN34, LGALS3, MRPL12, SLC27A3, TM7SF2, WDR62, KLHDC3, GLDC, LBHD1, IL17RB, HMCES, MOGS, SNRPD3, FAM216A, ITM2A, TCF25, FANCG, ATP13A2, SREBF1, CEP43, CYB561, C1orf122, RABL2B, CDC20, CACNA1D, ELOB, SMIM24, ALG1, GAS2, RAMP1, RAB26, POLR1E, C1orf50, MRPL16, OGFOD2, ITIH2, PRDX1, SURF4, SLBP, CCDC34, PAPSS2, ARHGEF19, TMT1B, DYNC2I2, EMC10, STX10, SLC27A2, SCFD2, NDUFAF8, RBBP8NL, HTRA1, GTF3C5, EIF5A, EXOG, LGALS1, CXXC1, WDR77, MEX3D, SCGN, SPATA17, SETD9, NEURL2, EIF3CL, SMIM10L2A, MBNL3, CYSRT1, MDH1, CFAP251, WNK2, IRF2BP1, SUCLA2, ACTR3C, KRT24, MRPL55, ZNRF1, RPA1, MAPRE2, ATPSCKMT, DGAT1, LBR, PGM1, MZT2B, KCNE3, SULT1A1, MACROH2A1, THOC6, CHCHD10, C11orf98, POLE, SERGEF, PLIN5, METTL13, POLE2, CALB1, ATP5MC1, NARF, SYNE4, FAM117A, PIERCE1, NCAPD2, CFAP45, NDUFA13, CIMIP2C, F5, RERG, ETV1, HADH, SELENOF, HJURP, ISOC1, SNRNP70, BLOC1S1, SOSTDC1, FBXO9, POR, UFD1, MAOB, SLC66A2, TELO2, SNX17, SFXN2, HLF, MNS1, ECHDC1, HS6ST2, BMP8B, TRMT9B, SCAND1, PDGFD, TCP1, B3GALT5, USP13, COPS6, ADPGK, MCOLN1, CCHCR1, PRMT7, AGR2, LIAT1, TPI1, CDIPT, NCAPG2, NDUFS3, RTN3, GPX2, LRRC45, VEPH1, CAMK4, LY6G5C, CTPS1, CAPNS1, COX6A1, CYP26A1, PTMS, RTN4IP1, NDUFA6, TK1, SLC37A4, CDK2AP1, PEX11G, RDM1, ODF2, FUZ, CFAP65, AACS, ETFB, ATP5F1B, HMGN5, METTL26, WWOX, PCBD1, ST6GALNAC1, CLN3, SSNA1, TXN, METTL3, FANCD2, SHQ1, MCCC1, PTDSS1, CFD, THEM6, ANKRD9, LMNA, CNNM3, ATP6V0C, ANXA13, CARHSP1, KANK2, FBP1, GNB1L, IFT52, SNRPD2, ANGPTL6, TMED10, PRPS1, ADAT3, GPHRB, AQP5, RRM2, ATP5PB, RPS9, GATB, MCAT, PKP3, DNAAF5, CENPU, ZWINT, PSMD3, CLPP, MKI67, HAUS7, SLC25A39, TRAPPC6A, ACACA, SIVA1, FN3KRP, BANF1, MANF, LRRC20, YDJC, ELOVL4, TUSC2, STXBP6, MRPL53, APRT, TACC3, PEPD, TMEM129, PFN1, CLCN2, CCDC198, LMF2, CEMIP, SLC10A4, TFR2, KIF23, AMDHD2, TMSB15B, SLC9A6, H2AZ1, CHCHD2, HNRNPH2, ACADS, YIF1A, CRIP2, OLFM1, SLC25A1, PACRGL, TOMM40, CTSC, MAP2K6, BTD, DLGAP5, IDH3G, RNFT2, IVD, SNRNP25, COMMD9, KIFC2, DHRS4, DHRS1, REXO2, AGBL5, NDUFA8, SLIRP, FARSA, ANXA9, MVD, MRPL27, CENPS, POLR2E, TUBA1A, CCDC85B, CTSH, BBS1, GMCL1, QRFPR, ZNF428, NCBP2AS2, STK36, PAFAH1B3, SF3B5, MGMT, TMBIM6, HPS1, MICOS10-NBL1, EPN3, POLE4, EBP, PFKL, ERI3, IL17RE, ARRB1, SNCA, RER1, NOSIP, MAP3K3, MRPL11, NRTN, NMRAL1, SAP30L, SPDEF, FAM81A, CCDC150, SRRT, CCNQ, CNFN, CDCA8, PLOD1, TPGS1, PIF1, STARD7, OAT, TMEM223, SMIM1, NUDT14, FAU, QPRT, CIT, ASL, SAC3D1, CHST13, EHMT2, RASSF7, HMGCR, SCLY, POLA1, UROD, PSMB5, C2CD3, POLRMT, AGMAT, BAX, HACD3, OAZ1, CAVIN1, CNTNAP3B, PRKDC, SHISA4, DRC9, TKFC, TRNP1, DUSP23, GPAA1, SMOC2, HAVCR1, MORN2, LARGE2, PABPN1, PARPBP, PSMC3, EFHD2, TMEM222, SUMF1, EI24, PAPSS1, FDXR, SPIN2B, WDR46, TMEM250, ATP6AP1, ALG12, ACSS2, EIF2B1, GCDH, CUTA, CCNB2, ATP5F1D, RNF26, IER5L, HOXB13, MOB3B, LRPAP1, HUNK, KIF20A, ABCC2, UBAC1, DYNLL1, HACD1, DAD1, APOC1, ATP6V1D, MPI, UNC119B, GALNT18, FBXL19, SLC40A1, SAP30, PAIP2B, C1orf159, NAPRT, SDF2, BDH1, HENMT1, EFNB1, NDUFA9, HMGCS1, DAP, GSTCD, TRMT2A, RAB36, TRIP13, FBXO36, MPND, GPLD1, PSMA7, PROM2, SMO, LMAN2, LMNB1, HAAO, HR, STEAP1B, QTRT1, C9orf78, RAB11FIP3, SHCBP1, ACOT7, PRSS3, MRPL24, CNN3, CDC45, PEMT, FBLN7, GRTP1, ABCC6, RRS1, CHRM3, ZDHHC6, SCD, TXNDC15, DONSON, FKBP8, CA12, RGS14, TMT1A, RIMKLA, NCAPD3, VASH1, DDB1, CHLSN, PDZK1, LIG1, SLC26A6, CKS2, SSH3, NXPH2, PARK7, ADCK5, SLC2A4RG, GALM, CTSV, E4F1, MRPS12, MRPL34, CHST7, ZCCHC17, PMPCA, RNASEH2C, CCNA2, TRIM46, SND1, ROMO1, DOCK10, MRPL4, AGR3, TSPAN8, PHPT1, U2AF1, TYRO3, ACTN4, NCAPH, TOE1, TOP2A, CAMK2N2, PUSL1, C21orf58, TOMM5, IQGAP2, NDUFA11, SMTN, KCNN4, MIGA2, AOC1, CALM1, CACYBP, MSTO1, CDC123, MRPL23, SQLE, TCTA, ANKS3, CCDC24, ATRAID, EPHX2, FBXO43, PDZD11, MRPS34, S100A4, DNAAF11, TRMT112, DDC, SLC33A2, ISCA2, UQCR10, NOTCH4, THOP1, CTXN1, E2F1, TBL3, PYCR3, DSEL, RPS15, DHRS13, LYPLA2, TUSC1, PPP1R14B, PTPN18, ERVMER34-1, ALDH6A1, CASKIN1, PIH1D1, CMBL, GPR39, REPIN1, THAP7, CMTM8, ALYREF, DPCD, EMC6, ZFTRAF1, CDKN2C, BZW2, ESS2, ACAD9, ERCC6L, SNRNP40, CYP2U1, PRKACA, SLC39A3, FAM229B, SLC35A2, ONECUT2, HOOK2, FANCC, CENPW, BICDL1, CDCA7, FAIM, MCM10, DHCR7, HSPA2, IMP3, SNTA1, GLP1R, EXOSC4, GCHFR, HAUS1, PANK1, SPATA2L, BLOC1S5, ARV1, TMEM9B, DUS3L, MAPK8IP1, USP5, PLAAT1, TCTN2, MYO1F, SLC25A19, E2F2, THAP8, CHCHD7, IGFBP2, TMEM237, CYB5D2, SELENOP, CLEC11A, ACAP3, CIP2A, TXNDC17, SGSM3, SCAP, SSRP1, ING2, TMEM259, NUTF2, ENDOG, TMEM213, PRC1, TEDC1, DEAF1, IMMP1L, TMEM79, AADAT, ALDH3A2, MCEE, CEP78, CENPV, MICOS13, S100A16, NBEAL2, PSMB3, PTOV1, KRT8, MALL, CDR2L, RPL36AL, RABL6, TMEM97, ISY1, KLHDC9, MLH1, COX5B, MZF1, ALG3, ATRIP, SKP2, UQCR11, FLVCR1, B4GAT1, TICRR, FBXL6, CISD3, UBE2C, NDUFB6, MCRS1, PCNT, CHST14, DIPK1B, GOLIM4, TMEM191B, DPY19L2, H2AZ2, RAD54L, PPM1L, METRN, RACGAP1, NSMF, NETO2, ELOVL3, CLPTM1, DDTL, ADAM23, PCDHA13, PTPRU, ALKBH6, NDUFS7, MCM5, ZNF593, PPP4C, HAGHL, SCARA3, ELOVL6, LYPD6B, SSR4, LRRK2, PPP1R35, COX14, DOHH, MFSD1, DTYMK, CFAP184, TMEM107, ATP6V0A4, BOK, COG4, JOSD2, MROH1, KRT19, IGFBP6, BMP4, PIGX, SLC25A29, NPHP4, DPP7, PHTF1, EBPL, CCNB1, PCSK9, PRMT1, ZNF511, GMPPB, APMAP, BTBD6, RRP36, PIK3R2, CCDC163, METAP1D, DPP3, TSEN54, ATP5MG, CLCC1, FDFT1, CENPF, NEB, TNNT1, TOR2A, PASK, PNPO, HSPA1A, EML3, TRAPPC12, KIF14, CAMKMT, RECQL4, S100A6, G6PD, RIBC1, MTARC1, ONECUT3, C5, COX16, NPEPL1, SH3GLB2, BIRC5, RIMS2, TRMU, UQCC5, MVB12A, EIF3C, PRXL2B, REX1BD, PPIH, IMPA2, NGRN, DNLZ, ALDH7A1, BCO2, COMMD4, INO80C, ZNHIT1, TACSTD2, DENND6B, RRM1, TUBA1C, MRPL51, ARF3, SLC25A10, SLC19A1, CCDC171, GPC1, ATP5MC3, PARVB, CCDC61, PES1, PGAP6, ARL2, ORAI2, CLDN23, RAB4A, GGH, ALG5, ANXA5, TCEA3, NPRL2, FOXM1, GPM6A, GMNN, IGFLR1, PPP1R12C, TESC, RNF128, GATD3, HNRNPAB, RPP25L, POP5, RAB9B, STEAP3, PLA2G10, GPD1L, TMEM175, RAC3, PALMD, MPC1, TCF3, LIME1, DMBX1, UBB, IL20RA, LRP3, ALAD, SLC39A4, PC, MYB, CAMK1, KLK7, BLTP2, PLLP, ABCB8, NELFE, ANAPC11, TXNL4A, U2AF2, GBA1, CMC1, SNRPA1, LRWD1, COX8A, KCNK15, LAMTOR5, SAMD13, PKMYT1, NEK4, QPCTL, COA3, STMN3, CYP51A1, PGAM1, KLK6, AK2, BRICD5, CORO1A, GPR143, FNTB, NUDT8, GPC3, SMAD6, PNMT, OBSL1, NDUFV1, SPC25, NAA40, RNLS, TIMM21, MIF, TMEM138, JMJD8, TMEM208, PCYT2, WFS1, ELN, CSTPP1, KPNA2, TIPE1, MPST, RBFA, HMGB3, ASPSCR1, ILKAP, TM7SF3, BEX3, SPPL2B, CCT7, SH2B1, UBE2T, BOLA2, ADISSP, CENPT, SPC24, DYNLT2B, APEH, PDXP, KIF4A, EXOSC5, CABLES2, HSD11B1L, MRPL43, GRK6, GNAZ, CTDSPL, ACAT2, NDUFC1, HEXIM2, ABHD15, POLR2I, RAD51D, NDUFAF6, PCDHA1, SARS2, SLC38A12, RCC1L, GGT1, FZD1, NMNAT3, SPAG16, RAVER1, BIN1, AURKA, P2RY1, VWA1, ITGB1BP1, CSNK1G2, MME, ECI2, FRAT1, EFTUD2, DGKZ, PRR15L, DDX41, TRAPPC5, SGO2, NAA80, MTCH2, SYTL1, CYBC1, SLC9A5, ROS1, PPP5C, MTLN, DYRK3, ALG8, MAEA, PTRH1, SNAPIN, MCM3, UBR7, CROT, GSTM1, NME5, TARBP2, SEPHS2, PPFIBP2, CMC4, PRKACB, OGFOD3, MRPS15, PHB1, HGH1, SC5D, LRATD1, NUSAP1, BRD3OS, SURF2, KCTD17, ENTREP3, TSPAN3, CEP131, CENPA, ARHGAP11A, GFUS, CDC25C, DDX54, ANKRD54, PIGS, ST3GAL6, PODXL2, SUV39H1, GPSM2, MCRIP2, CFI, PCSK1N, GALNT14, FNDC10, TIMM8B, GADD45GIP1, SOD3, PHF19, TCTN1, FBL, PDF, MRPS21, ALDH1A2, SUCLG1, COPE, HYAL3, CBX2, TGFBR3L, ZFYVE21, CYBB, SLAIN1, ZNF865, DHODH, HDGFL2, RHPN1, RNASEH2A, TCTN3, RPS6KA4, AURKB, TRAP1, FDPS, RPP21, ALG14, SLC38A10, ATP5PD, RARRES2, BUB1B, CPTP, CD14, KIF18B, DUS1L, ZSWIM9, ATP5PF, GRAMD1B, MAD2L1, CALR, MRPS25, DARS2, GATM, PAQR4, CPOX, ANO7, SHMT1, LAMTOR4, RANBP1, INTS1, NECTIN3, RMDN2, NUDT18, XRCC5, UCP2, IGSF9, THAP11, MATN2, UPK1B, TSPAN5, CFAP73, POLE3, CHST9, SLC5A6, AZIN1, IHH, RNASET2, TRUB2, VKORC1, SPATA33, AUH, RNF130, ATP5ME, RELL2, HPDL, RGCC, DMBT1, RPN1, PIGQ, FOXRED1, DNMT3B, ZNF497, SCX, SNAI3, IFT22, CRIP1, FZD2, ULK4, CHRNA5, NT5M, ACP5, NUBP2, CDKN2A, CKS1B, LDHB, PET100, NBPF1, NCAPH2, NICOL1, CA11, GPC4, ANO4, MPDU1, AP1S2, PGP, FGD1, MYORG, POLR2C, ARL6IP4, KPTN, EPHX1, ATP5F1C, ENTPD7, TMEM70, AMBP, CDCA2, CNPY2, KATNB1, FAM89B, TPPP3, CLU, DVL2, NT5C3B, CLDN2, GCSH, ARF5, MLLT11, PELI3, NDUFC2, CCDC157, STK32C, LSM7, IMPDH1, DNAJB11, NSFL1C, H2AC25, CGREF1, UBXN8, ZNRD2, LTBP3, KLC4, ZNF580, RABAC1, SGK2, PAGR1, VIL1, ZNF488, TSR3, EBNA1BP2, FASTK, MBLAC1, NWD2, NT5DC2, MRPL20, CYFIP2, MICALL2, SFXN5, TSPAN12, FANK1, TPGS2, SELENOH, RBM42, FANCA, ARSL, ORMDL2, RUVBL1, LRRC61, NECTIN1, GPR137C, SAMM50, GMDS, DNAH7, HSPE1, GMPPA, SYT17, ANKRD23, PTPA, HES6, CYS1, C5orf63, BSG, TMEM158, HMGB1, DNAAF19, HSPB1, CCNE1, SPTBN2, LMBR1, MRPL49, ADH1C, TFDP1, GALNT10, HPGD, DGCR6, TRMT2B, ATAD3A, AMIGO3, SWSAP1, CEP55, SLC29A2, ELFN2, ALCAM, SEC61A2, SDC1, ATP5MF, AURKAIP1, NDUFB10, HSD17B7, HDGF, TMEM256, SRM, DCTN3, SPAG5, RITA1, TOMM6, PSME3IP1, TMEM147, FAAP20, DUT, C2CD4B, HDAC1, CAVIN3, CALHM6, KCNMB4, MUC12, KLK11, AUP1, TTC12, SEPTIN6, STK25, WDR83OS, EARS2, ILF2, RSAD1, STMN1, NABP2, POP7, QTGAL, DHRS11, CHDH, LHPP, DYNC2H1, BRAT1, COPRS, TMEM53, COXFA4, ANXA6, TMEM170B, FKBP1A, PLK1, MRPS26, KATNAL2, FAH, NLRP2, EIF3G, CCNF, LRRN4, RHOBTB2, STOX1, GAL3ST1, B4GALNT1, PGAP3, TUBA1B, TUB, SPCS3, GDPD3, NRGN, CDKN3, LRRC26, PCDHA4, DPYSL3, HYI, CCNO, HEXIM1, DIXDC1, UGT2B7, TM4SF4, TP73, SWI5, RIOX1, CNPY4, MYRF, PEBP1, D2HGDH, FZD8, MTHFD1, PDSS1, TMEM201, SLC38A4, FADS2, PSMB6, EEF2KMT, METTL1, MXD4, ASF1B, TAOK2, EXOSC3, SPNS1, MTHFD2L, GPX1, RADX, MRPL3, PGK1, PPIL6, HNRNPM, TTYH3, TMEM50B, DNALI1, GLRX5, ABHD17A, SFI1, PRDX4, DGUOK, AMT, EFCAB6, RSPH1, ICMT, DDX49, IMP4, TEDC2, PCYOX1, MIB2, MRPL54, SMPD2, PCNA, MAD2L2, TMEM143, IFI27L2, TINAG, FAM156A, THRA, SMIM10L2B, FAM86B2, ZNF444, VAV3, ST6GALNAC4, LMLN, KCNC4, COMT, TSLIG3C, STXBP4, ABCB6, POLR2F, NFS1, MCM7, SDR39U1, COMTD1, ASB9, MACROD2, ARMC6, CENPB, GSTT1, SYK, TMEM205, MANEAL, LSM10, CIDEC, NEDD8, FUCA2, KCNAB2, SEC61A1, ATP5F1A, CCDC86, NRL, CHAF1A, SULT1A4, FOXA2, STARD3, PKDCC, GSTT2, CTNNBIP1, C1orf53, ZNHIT2, LYPD1, SUSD4, ASRGL1, TRABD, PSRC1, CLDN10, MPC2, CXXC5, ANLN, WDR4, EXO1, NCLN, CRACR2B, ADRA2A, FAM111B, ATP1A1, DZIP1, MPV17L, POLD1, ARHGAP33, RAB40B, PDHB, STUB1, FHOD1, TBCD, ENKD1, ADGRL1, TECR, CENPX, ALPK3, ATP13A1, TMEM109, UBE3D, TMEM203, SURF1, NDUFB2, PCSK4, FIBP, MRPS28, PCLAF, MYL6B, TPX2, POLR2L, TIMM13, RANGRF, B3GLCT, NPDC1, FRAT2, CALM3, PLEKHB1, DHCR24, E2F8, MAP6D1, ANAPC15, GLS2, KIF11, HMG20B, STIP1, VCF2, HMGN2, GINS4, BRI3BP, AMN, ISYNA1, HSP90AB1, SRSF9, ITPA, GAMT, NOC2L, TMEM141, KIF24, B9D1, BTNL9, PNKP, GDF1, CENPM, MSMO1, PIGZ, SLC26A1, IDH1, WDR90, NPC2, FJX1, PTRHD1, NEFL, FGFBP3, ADI1, PKIA, EPHB6, NAXE, SLC16A5, MEDAG, PXMP2, NEK2, FAM53A, ELF3, CCDC18, SCAMP3, PIGU, NADSYN1, MDH1B, PPP2R3B, WNT10A, NPY1R, POMT2, PRPF31, FAABTP, CHID1, MAPKAPK3, ACSF2, ZMYND19, RFC3, EPHA3, HOGA1, CDC6, RHNO1, BSCL2, RAB40C, CLPB, VPS26B, SERHL2, ZNF219, NDUFB9, GPM6B, SPP1, ACAD8, DCAF11, ANXA4, DNAAF3, JMJD7-PLA2G4B, HINT2, TMEM14A, DGCR6L, LAD1, TMED2, MRPL37, UHRF1, ECHS1, ATP6V0B, TRIM9, CORO1B, BOLA1, SLC39A7, RND2, CYB561D2, GTF3C6, VAC14, TIMELESS, RPUSD1, MAP4K2, CCT3, FBXO2, GAL, CSE1L, UQCRFS1, SMARCD2, KIF2C, UFC1, NAAA, MEGF6, NOXA1, MCM2, AGFG2, MDP1, TRIM28, LAMTOR2, FABP5, TTLL5, ZNF771, GINS2, ECH1, TMEM80, CLN6, NPM3, IQGAP3, FOLR1, ACP6, UQCC3, HSPA14, NHP2, RFLNB, PRELID1, TMED9, MXD3, UNG, RERGL, RTL8C, PPT1, P2RY11, F12, ATF6B, KRABD1, CTNND2, DPM2, GAS2L1, MOK, CRACR2A, FASN, CDK2AP2, TLN2, GRM5, POMGNT2, RNPEP, GGT6, GTSF1, FANCI, CCDC28B, SLC46A3, COPS8, SOD1, WDR18, TMEM120A, ORAI1, TXN2, SMPDL3B, PHOSPHO2, TMEM67, PRDX3, RBM4B, CDC42BPG, CA9, LGR4, UBE2E3, DCTN1, PLEKHG4B, SSBP4, OGG1, NDUFB11, HACL2, TMEM106C, AK7, CFAP44, CFAP119, AP2M1, CBR1, ATP6V0D1, MEA1, SAE1, SPIDR, IL11RA, RTL8A, H3-3A, NTHL1, MESP1, OXCT1, CITED4, EFHC2, MAD1L1, MEF2B, ZNF519, BCKDHB, CAT, HS6ST1, VDAC3, OST4, CHCHD6, SLC3A1, KRTCAP2, VASH2, CMSS1, MLEC, PPP1R14A, PALM3, KHDC1, RUSC1, THOC3, LCN10, POC1A, PGRMC1, PARD6A, MRS2, MPP7, C9orf40, REEP6, PITPNA, ACAA2, RBM14, NDUFS6, SARAF, CST3, BCAP31, ANAPC5, LPCAT3, CCDC106, PSENEN, RNASEH1, CHMP1A, SRP14, RAB5IF, RUFY1, TUBB4B, WRAP53, INCENP, ID2, PRKAR1B, ANXA10, ABHD14A, NDUFB8, PPME1, IDH3B, CAPS, JTB, MOSPD3, SDF2L1, STK11, PBK, NME4, MPV17L2, GLA, C1orf174, MYDGF, ATPAF2, CEMP1, GSTP1, NUCB2, TMUB1, PLCB3, C12orf57, THAP4, TLCD3A, BAD, PROC, EML1, UQCRQ, BOP1, ERG28, SELENOO, ADAM22, SIGMAR1, TRAPPC2L, RIN1, MYLK, WDR54, EXOSC6, PDK2, AKR7A2, LSM3, BCL7C, DMAC1, FBXO17, BUD23, FAHD1, POP1, MCM4, CPNE1, TROAP, UCK1, ID1, HSPA8, GALT, POLR3H, ASIC1, KRT10, SMIM3, BRF1, REEP1, KIFC1, TRIM7, VCAN, AGPAT5, SAMD1, CRYM, ATP6V0E2, PARD6G, PKM, KHK, GTSE1, MON1A, RPL41, PIDD1, IFT54, MLST8, DNAJC22, PLEKHO1, SDHA, GLYATL2, NDUFAB1, CRYZ, NOP56, UBL5, PTGES2, POLR2J, MMP15, MVK, ANAPC2, FGFR4, IRAK1, NME3, GSTM4, PAXX, MSH2, FGFR3, H2AX, TMEM161A, C19orf25, AMACR, NHERF1, G6PC3, ACTR1A, CENPI, SLX1A, CAPN8, ENO1, MTARC2, SLC12A8, LRTOMT, PSMD9, CHST12, C2orf76, SKIC8, FBXW9, PHF7, GCAT, SPR, RAN, NMU, FXYD2, LYZ, MACROH2A2, EMP2, MSRB1, TIMM17A, PLCD1, TBCB, NOLC1, HELLS, GTF3A, KITLG, FAM171A2, MLF2, LAGE3, CFAP210, THYN1, SRPRB, EVL, ANKRD16, CCDC184, SLC25A42, HEATR3, NDC1, TMX4, SACK1D, ECE2, NUDT1, SYNM, ITGAE, TSPO, NOL12, TMEM234, PRSS53, PPP6R2, NQO2, LYAR, PRADC1, NTRK2, PIMREG, ORC1, MILR1, RGS2, DBNL, NAGPA, GPS1, DNM1, RABEP2, PBX3, C14orf132, NAA38, CCT5, IDH2, C16orf95, SPTSSB, SPATC1L, MCM6, TMEM160, COA4, PCSK7, BCL2L12, SERF2, RPS6KB2, NAT14, SLC35B1, KLHDC4, RCN2, PTDSS2, TFPT, RFC5, MRPL57, GLYR1, SYCE1L, H2BC12, DEPDC1B, DBI, MRPL19, WDR97, RPGRIP1L, DNPH1, SYNGR1, FAM162A, IDI1, PKD2, B3GALT6, NDUFA7, CDK5, CAPN15, CDK4, SACK1F, PRKAR2B, C1QL1, FAM185A, LARGE1, QDPR, NR2F6, PDE3B, CTNS, RHBDD2, PXMP4, MRPL38, SMPD4, CHTF18, RHOT2, VMA22, MYCBP, MRPL41, CHD1L, FMC1, GSS, ALDH4A1, FBXL15, NOC4L, PCYOX1L, UQCRC1, PRR7, MYH10, MIEN1, ISOC2, TMA7, SLC61A1, VMAC, PLEKHJ1, FOXRED2, TIMP1, PLAGL1, CERKL, HLA-DMB, GET3, SSBP2, GIPC2, EPHB3, DCXR, MICOS10, CAPN6, LSS, COPS9, TPM2, ARMC7, DPM3, FZD3, DECR2, PMVK, SELL, MRPL48, CAPN10, MGST2, FN3K, AP2S1, ADRA2C, IFT122, FXN, ATP5F1E, COX5A, CYBA, SLC38A7, SLC68A1, RNF181, TTC1, NDUFC2-KCTD14, FAM47E, BORCS6, COQ8B, ZNF688, NUDT22, TEX261, XXYLT1, DHFR, NDUFAF3, RPL18, ANKS4B, NUDT16L1, LONRF2, PRDX2, MRM1, RASL11A, TONSL, GGCT, TUBB4A, SAPCD2, FOXC2, KIAA2013, ALDOA, TIMM50, ANKRD39, AP1G2, SRSF2, LIN52, TAF6L, SRI, FAAP100, ZDHHC12, EEFSEC, GPI, LANCL2, S100A13, OSBPL7, DEXI, CLPTM1L, FARS2, MCOLN3, EMC4, DCTPP1, SPACA6, GMCL2, PITPNM1, SLC27A4, CSRP2, HSD3B7, TMEM134, PCOLCE2, PAICS, MBD3, CCDC74B, AHSA1, RRP9, NPBWR1, UNC45A, PYURF, PSMD2, POLD2, EMP3, NDUFS8, RPS19BP1, ACAA1, PSMD1, MBOAT7, SLX9, IFRD2, MRPL28, CNOT10, CARD19, DOLK, SMAD9, CD320, ARHGEF9, GALK1, PIN1, B9D2, FEN1, BTF3, PPIB, FIS1, APLP1, XRCC3, TRIR, CETN2, PAQR9, ACLY, HARS1, KL, SLC4A4, SELENOW, PSMC4, KIF12, ALDH18A1, RPP25, HSD17B10, ZFAND2B, SERPINA4, MAZ, MZT2A, CENPP, NDUFA3, IVNS1ABP, TSR2, RFC2, DEGS2, NME1, HYDIN, TMEM98, TSPAN6, LRG1, DUSP28, HSPD1, GLMP, GRHPR, CYB5B, ADM5, IFT25, NUDT11, OIP5, SLC2A8, TMEM214, ANTKMT, MTFR1L, MARVELD1, CUEDC2, FAM174C, ARMC2, DLL3, SLC17A4, CCDC167, AOPEP, NSDHL, CTU1, NDUFB7, TUBB, ERH, SLC4A2, CTU2, LGI2, BAG2, MCIDAS, NUDC, SLC52A2, RIBC2, NIBAN2, PPP1CA, HSPBP1, GLYCTK, ARHGEF39, RCCD1, KIF9, PSMC1, VIM, RPUSD3, CDH6, IRF4, CIB1, ELP6, AIF1L, PTPMT1, CENPS-CORT, C2orf81, HM13, PPP1R37, MAP1LC3B2, TYMS, PRPSAP1, MRPS11, RNF5, EIF3B, DDT, CYB561A3, TRIM54, RBM14-RBM4, CYC1, MAN2C1, LMNB2, HYAL2, CYP4F3, MPG, CASR, ROGDI, CFAP410, SLC25A20, SLC75A1, CACNG4, PALD1, NRM, GPNMB, PSMC5, CDCA5, IDUA, PPP1R16A, TBC1D4, ALDH16A1, HSP90AA1, LRP8, CENPO, ZNF584, BRMS1, HRAS, NUP62CL, LMAN2L, NME2, LIPT2, HEBP2, HSPH1, CDCA3, HSPA1B, RBM38, RABL2A, PPIA
Column: mmc2.xlsx-Sheet1-Calu3_SARS-CoV-2_Dn

Genes (1351): MT-ND4L, ZNF267, NCOA6, IFI44L, ZNF627, CREBBP, NFKB1, PDE4B, SELPLG, MT-ND4, MYO1A, AIP, EBF1, LRTM3, CTPS1, ZFP36, NFKBID, CYP27B1, CSPP1, GBP1, LATS2, NFATC2, NXPH3, SSH2, GADD45B, ACTR3B, LIF, CMPK2, IRAK2, MAFK, DLC1, C19orf44, RUSC2, PRKCE, ZBTB18, STAC3, ZNF668, USP31, FOXN2, ARVCF, MED27, PID1, LRCH1, PER3, MAGI1, SLC12A2, RRAGB, ELL2, DLX1, COL12A1, BTBD18, FUT4, DCLK2, FMO3, MTUS2, C6orf136, RNASE10, IFIT1, GPR15, ACER2, TTC4, MIDEAS, MTF1, CARMIL2, GTF2H4, DUS3L, ZSWIM6, PHF21B, DCAF4L1, SH3BP5, ZNF79, LCMT2, SLCO4A1, S100A4, TOP3B, PIM1, SURF2, TRMT61A, ING1, MID1IP1, SHROOM4, RETREG1, PTGIS, CLK4, MAP3K13, MT-ND6, MITF, RELT, TRIO, KIF26B, YTHDC1, CIART, EDN1, KDM7A, HIVEP2, ABCC1, DISP2, TMEM132B, RC3H2, SERTAD2, RNF214, SOCS3, POLR3A, PLEKHG7, ARID1B, IFIT2, ADORA2A, FBXO38, ARHGEF10L, GLI3, DCUN1D3, SOD2, NEFL, GTPBP6, RYR2, NOP53, RAB3IP, ANKRD12, MAP3K8, ZC3HAV1, GBGT1, IL12RB2, GZF1, RRP9, KSR1, RASGEF1B, ARHGAP23, TTLL11, CHD5, ATAD2B, GEM, CLCF1, SPECC1, MAB21L3, PPARGC1B, RGS7, PSG6, DYRK1A, HELZ2, OR2V1, TIAM1, TIMM44, ITPKC, RFX2, TRANK1, RP1, MT-ND3, TAF1D, RYBP, FOXC2, NR4A1, NSD2, GPRC5D, TNFRSF10B, TNRC6C, CLK1, MAFG, SPRED1, CEACAM20, SARM1, TPM2, NRF1, IFI44, SRGAP1, PAPSS2, ANKRD23, HCLS1, STARD13, RPS12, PHF12, ZNF34, GATAD2B, GPATCH2, METRNL, DCBLD1, WDR74, BMP2, SLC8A2, NR3C1, DHX33, MICB, RRS1, ATF3, CLIP3, PTAR1, OASL, VTN, GREB1L, ZBTB48, ASXL1, CARS2, KCNN1, IER3, ARHGAP17, CITED2, PSD3, TECTA, SEC24A, XBP1, ADM, RPLP2, ZBTB39, ELMO3, DAGLA, NOAZFP, H2AC6, RASL11B, PDZD2, ZNF547, ZNF205, CHAC1, SCHIP1, CHN1, USP43, ANKRD13D, DAAM1, PLA2G4C, H2AC25, OBSCN, MCL1, FAM110A, ZFAND2A, CCNL1, MARCHF3, MLANA, SLC25A3, MMP17, TIAM2, FHOD3, TSC22D2, ADCY10, LURAP1L, HLX, ACVR1, RLF, ZBTB46, CYP1B1, SASS6, PLEKHH3, MAFF, CSF1, RPS14, CNST, C1orf116, MAP7D2, MED12L, USPL1, SH2D5, PDLIM2, FAM174C, LRIG2, BRPF1, NDUFAF5, RACK1, NELFA, NUP42, ARRDC2, NAV2, DNAJA2, RUNX2, CRB2, SBNO2, GOLGA6D, TNRC6A, RBM5, TMEM198, ZBTB17, GLYATL1, TMEM140, HPS5, NUAK1, PRDM1, REL, TRAF1, PWWP3B, SPAG1, PLEKHM2, NFIL3, BCL2L11, IRF7, PAG1, CEP131, TNFSF4, NFKB2, NR2F1, CHD7, BRAF, AOC2, NABP1, OAS1, RANGAP1, FOXO1, TAF4B, SMURF1, TUFT1, MON1A, FLCN, FAM135A, HCN2, ZBTB10, KPNA4, AHRR, EIF4ENIF1, JARID2, ESR2, OTUD1, KLF15, CD1A, SKIDA1, ZNF316, CPT1B, AMMECR1L, ZNF823, RRP12, SLC25A25, KRABD3, RNF215, AVPI1, DNHD1, INHBE, GATA2, CCL5, RPL27, RGS9, GPBP1, PAXIP1, KLRD1, LRRC39, ZNF516, PLAUR, PRICKLE2, ZNF554, LRRFIP2, FAM193B, VWCE, ZC3H12C, FOXO3, TENT4A, FGD4, PTBP2, FOXK2, PPARGC1A, RIN2, MYO10, ZNF367, PLEKHA4, SFSWAP, ICAM1, CXCL11, SLC23A2, AFF4, FMO2, RIPK4, DDIT3, TBX19, USP15, DUSP8, ZNF35, TBC1D22B, ZNF469, AHI1, PTX3, CRY2, ZSWIM4, MAPKAPK3, POLR1E, RIPK2, SLC6A12, SPATA2, EFNA1, DLL3, TNFRSF9, DLGAP1, B3GNT2, ZNF385A, TBX2, SPINDOC, IFITM10, LMCD1, DUSP14, CDK17, PLPPR3, EPC1, DNAJB5, TRIM52, TIPARP, ZNF622, FUT1, NEDD9, PTCH1, FRMD1, PTPRD, CCDC17, PHACTR2, TET2, ZNF614, MRC1, UVRAG, ZSCAN31, SVIL, TRMT44, PLEKHG3, CIROZ, TMOD4, FMN2, PPFIA3, TLE3, RASSF1, MATN2, ATP5MF-PTCD1, SMAD6, P2RY11, ADAMTS6, SERTAD1, FAM53B, SPRY4, ERC1, RASSF5, RAB3IL1, EDN2, IFI6, SNCG, VCPKMT, SLC5A11, ETV3, SFTPB, MFNG, SIAH2, TNFRSF1B, ZZEF1, MBD1, ID2, IRF1, EMSY, FRMD4A, FAU, ZNF77, EIF3K, RPS24, TTC6, IER2, DNAH7, PRPF6, THBS1, RBM15, PRSS36, RPUSD2, SCARF2, NOTCH1, MYOM3, RIBC1, TET3, MYC, ZNF446, MYO16, KCTD13, PFDN5, LRP4, NR4A2, CXCR6, PUS1, GARIN4, RAPGEF2, SLC25A38, PEX5, ANKRD44, H2BC13, ZNF654, EPN1, RAB20, CTU2, CLDN15, LONRF1, ZBTB49, ZNF335, NOCT, TPT1, AREG, TNFRSF1A, HIVEP3, CCNT2, CRAMP1, RGS2, EEFSEC, ATF4, ZNF263, MEGF9, SASH1, SLC20A2, MARS2, ERN1, HECTD2, MORC3, ZFYVE28, CXCL2, RBBP6, ZCCHC8, TRIP10, TNFRSF10D, SLC22A15, ATXN7L2, ZNF250, RPL23, ST3GAL1, PRAG1, TYW5, SCN5A, CHIC2, ENTPD7, NOP56, MT-CO3, RASGEF1C, DTNA, GPR176, PRKG1, ZSCAN22, RAP1GAP, CAMSAP1, B3GALT6, HCFC2, CBARP, MYSM1, EVPL, BTG2, DZIP1L, ATP8B1, HIRA, C5orf58, RUNX1, MXD1, ITSN2, ZHX3, TTYH2, NUP98, CHST3, SH3RF1, ARHGAP39, PHC2, IGSF9, TMEM150B, PPP1R15A, KLF4, ZNF503, PTGER4, DDX10, SLC24A2, GAREM2, BMAL1, LAMA5, INHBA, FCAR, YTHDF1, ANKLE1, KLF16, NCF1, RBM20, ZBTB21, KLHL3, LRIG3, KCNK5, KDM5B, ZNF500, ARHGAP40, CWC25, SLC35E4, SH3RF3, TNIP1, ANKRD1, SESN2, CCDC157, DUSP4, TRAF4, FNDC3A, ALKAL1, ADRB2, RABGEF1, DDIT4, HES1, AEN, PPP1R15B, RASSF4, SOBP, ZNF2, FBXW7, AKAP17A, RPL5, JUNB, KICS2, VEGFC, CDC42EP2, PRDM15, FARS2, TICAM1, SLC38A5, ATG4A, BCL3, CREBZF, LTB4R2, NFKBIB, MT-ND5, SLC3A2, RFX7, CMTM8, EFCAB6, IL4I1, BRF2, ZBTB35, CUBN, CSNK2B, DHX37, MTMR3, INKA2, RPLP0, KANSL1, DENND4B, PNMA8A, NGF, ZNF292, SLC7A6, TFAP4, RAPH1, GRAMD4, CNKSR1, ZNF787, FAM171A1, EHD4, MT-ND1, TIGD5, ZNF317, RGS20, RAPSN, NFKBIA, TRIM47, NOL4L, GMEB2, ERRFI1, RFX3, PIAS4, SMAD9, FHIP1A, P2RX7, ZNF451, ERCC6, PGLS, BRD1, SLC20A1, LZTS1, NR1D1, IFIT5, UIMC1, ARID4B, F3, ZNF48, DUSP5, BMP8B, TBC1D30, DHRS2, TRAF3, LRRC42, IFIT3, NETO1, IFNLR1, AUTS2, SMIM15, IFNAR2, SYNJ2, RFNG, GOLGA8A, DYNC1I1, DUSP1, ZNF543, ZCCHC2, UBA52, SRFBP1, C1orf94, LCT, CCDC57, STK40, PROSER2, SLFNL1, KDM4B, CYLD, TANC1, DAB2IP, RUNDC3B, NAV3, MAP2K4, IFNL1, IRF9, COG3, SEMA4A, CEL, ALPK3, HEATR9, E2F4, IFNGR2, KLF7, PLK2, RSAD2, ZNF3, PTPN21, PPP1R18, H1-6, RPL19, NFKBIZ, SPATS2, ARID3A, TEX101, SDC4, MTA1, PELI1, MLLT10, KMT2E, CREBRF, CXCL8, MT-CO1, JAZF1, SOWAHC, PER2, CDK5R1, SQSTM1, ZNF764, KDM4C, SERGEF, TSC1, BACH2, FZD9, FBXO42, BYSL, MRTFA, RCAN1, INTS6, CASS4, STAC, MTCL1, SAMD4A, GPCPD1, RNF138, ARHGAP31, FBXO28, ZBTB11, RHOB, EBF4, EXOSC9, PHLPP1, NFKBIE, METTL22, SRSF7, RPL9, PTP4A1, SLC35D1, LRFN1, ARID3B, RBM27, SUPV3L1, TSPAN11, PHLPP2, SETD5, PRPF18, LEPR, GNA13, MOK, SIX4, DBF4, BMP7, FOXJ3, SEMA3A, NAB2, LTBP2, ZNF324B, TLR9, CSNK2A2, ZRANB1, C2orf78, LINS1, ZBTB20, UTP15, OTUB2, ARID5B, RRP8, KDM8, ACVR1C, JADE1, METTL1, KMT2B, SLCO5A1, FOSL1, SHROOM3, CDC42EP1, ATOH8, MFSD2A, DUSP16, FBXO41, FHIP2A, EGFR, SPRED3, CARD9, SV2A, ANKRD9, POGZ, RMC1, PLCXD2, AKAP13, SCEL, PPP3CC, ZNF75A, ANKRD33B, KIAA0753, TTC28, ANGPTL3, CEBPB, IPPK, MAP6D1, C11orf24, DENND1B, LCAT, FAM13B, ZNF423, ZFAND5, SNAPC4, ASB1, IFRD1, PPP1R3B, TIGD1, DIP2C, KLF2, ABTB2, ARHGAP26, LRRC24, SLC6A13, NR4A3, IQCC, TGFA, MEF2A, NEK11, GFOD1, FAM13A, USP42, AP1S3, IRF5, RCOR3, C12orf43, LARP1B, H2AC19, ITGB8, FRMD6, ATP6V1H, DHX58, MEX3D, RPUSD4, CNTFR, PTPRE, TTC7B, ID3, MT-ND2, MAMLD1, HS3ST3A1, SLC25A37, AFF1, NRG1, SNIP1, RELB, AGO3, RPL35, GLIS3, BACE2, MICAL3, KIF1C, LDLR, SCN2B, MAST1, BSN, CCDC102A, USP21, MTHFD2L, TBC1D10A, MTMR10, VAV2, CCN1, ZBTB34, COL6A3, ADO, ZEB2, CCDC81, PGM5, PLXNA2, SEMA7A, CXCL1, OSGIN1, SH2B3, JUN, SENP7, IGHMBP2, NPR2, HERC6, FAM193A, CCL2, SYBU, FGD6, IL1A, BCAR3, ZNF276, ZNF536, ZSCAN25, SIPA1L3, PPM1D, CACNB1, TMEM201, MAP2K3, OPTN, CEP350, BMPR1B, CXCL10, ARRDC3, CCDC80, YOD1, ARID1A, FILIP1L, CHST11, JPH1, PIBF1, INTU, ZNF398, CHD2, PIM3, MLXIP, ZNF473, STPG4, FAM131A, NR1D2, CRY1, NXN, RIGI, JMJD7-PLA2G4B, DHTKD1, TNFAIP3, DNAJA3, PSMG4, IFFO2, SH2D3C, PPARG, XPO6, ZNF471, CLDN4, ST6GALNAC2, ACHE, ULBP2, SCAF4, SNX16, AXIN2, ISG15, NUFIP1, PFKFB3, SIK1, ZNF180, ZNF574, ZBTB43, FNBP4, PPP1R3F, EIF2AK3, AXIN1, RAB12, KAT6A, TBX20, FOXN1, IL17RE, PER1, ZNF44, FOXA1, NRBF2, NR2C2AP, ZNF707, MAML2, PPM1K, ZNF827, SLC71A1, CLASRP, SYNE3, STX11, RAD52, SLC1A3, CYP17A1, HIVEP1, ZNF133, BAMBI, BICRA, SOCS6, PPFIA1, EGR1, TRIM35, GXYLT2, TLK2, KDM6B, INPP1, ZNF10, FGF2, N4BP3, ZNF284, MAU2, SP110, ARRB2, EPHA2, MIER2, BRD2, RPS20, NIM1K, ZNFX1, NCKAP5L, HAVCR2, RPS27A, ZNF441, CSRNP3, SMAD7, FAM171B, SETD4, YY1AP1, ZNF527, LTBP1, AMZ1, POLR1G, LAMB3, PLK3, EEF1D, KLHL36, TTC39B, NDUFAF4, ZNF57, DOCK10, MARCHF1, GBX2, DGKE, IP6K3, PIP5K1A, TBC1D10B, RBMS2, GRK2, SPTLC2, SCYL1, ISL2, ZSCAN10, PHF21A, TAGLN, KCNH4, DUSP10, MEF2D, KDM6A, USP37, DIDO1, HNRNPDL, KRT80, RALGDS, HMGXB3, GCNT7, ZMIZ2, ZNF202, CPEB2, POLR1H, SLC35G2, RPL37, PHLDB3, RPL32, TRIM26, AFG2B, SS18L1, CYP2D7, SUSD6, SACK1G, CCNT1, SETDB1, HINFP, MT-ATP6, FAM90A7, USP6NL, GRB10, HBEGF, SPEN, GADD45A, TRIM11, KLHL15, POLR3E, RPLP1, SETD2, TGIF2, PRTG, TMEM238, BICD1, CCDC85C, LRRTM2, ZNF274, DDR2, E2F3, RPS16, AMOTL2, USP36, BHLHE40, SMG1, ITPRIP, SDHAF1, RAB30, CHD9, H2AC8, TENT5B, ETS2, ZBTB2, ATXN1, NFAT5, BRPF3, BUD13, DUSP2, FYN, NTN1, SH3TC1, RND3, CCNB1IP1, LIN37, H2AC14, GSE1, H2AC20, MT-CO2, BCAN, EEA1, DAPK3, BDNF, BCL6B, TIGD3, MEF2B, KCNE4, GDF11, TAF1A, URB1, ZNF703, DDX60, C19orf47, INO80D, POU6F1, AKAP1, PDZD8, CISH, IL11, ACTN2, TRAPPC14, GTF2IRD1, ARAP2, TNIP2, KLF6, WTAP, FBLL1, CTXN1, ZNF280D, ABCA4, URB2, ZNF74, NKX3-1, SYNJ1, EEF2, CBFA2T3, BRSK2, CNKSR2, ZSCAN20, ZNF507, PPP2R2D, CAMKK1, ZNF142, CREB5, ZFY, PLEKHG6, KLF11, SH3BP4, PABPC1L, PAPPA, ODC1, RPL28, PTPN14, CDC42SE1, MTSS2, MTG2, PDE4D, CEP76, SYTL3, ZNF567, PPP2R2B, FOXO6, NBPF3, NEURL3, SLC25A33, CSRNP1, PABPC1, DNMBP, ANKRD13B, TRIM16, AOPEP, UBA2, DPF1, CLEC16A, MOCS3, PRMT2IP, DDX31, GLIS1, FBXW11, UCKL1, CCN2, KRT17, NPPB, PALM2AKAP2, MT-CYB, IGFBP5, REXO4, CTIF, MPP3, ABHD6, PVR, RASGRP1, GRAMD1B, NUAK2, TAMALIN, TNFSF15, ZNF746, BCL6, TMC7, NR6A1, PWWP2B, CEP85L, SLC9A2, MXI1, WDR37, CDYL2, ZNF408, TBR1, IER5, KANSL2, ARHGAP30, C1orf52, TRIB3, RILPL1, FOS, CYP2C19, CPEB4, GPM6B, FLACC1, SURF6, FAM124A, ARRDC4, RANBP17, MIIP, MEIS1, ID1, GRAMD1A, PXDC1, EVC2, PPRC1, FRS2, PCGF2, RUNX3, C3, REV1, RICTOR, RAD54L2, ANGPTL2, ING3, MIER3, CDC42EP3, ELK1, SCYL2, IGF2BP1, GTF3C4, NRP2, HYDIN, ARHGEF28, HIC2, IKBKE, DEPP1, PILRA, FOSB, EPHA4, ZNF821, DDX51, CREB1, ZNF597, RPL27A, SLC7A10, APOBR, BCAR1, RASAL2, SPTBN5, SNRK, CFAP70, AGO2, FOXN3, REV3L, ZNF513, ATXN7, LIG4, MSANTD4, KCTD2, TGFB2, POU2F1, TNFRSF10A, ELL, GRHL1, SPRY2, CHGA, SZT2, CCNO, JMJD1C, BEGAIN, EXD3, ALOXE3, ELK4, ARIH2, C1orf74, GPATCH3, MAP3K14, TDG, PPP1R3C, CDC14A, RBM33, POC1A, KLHL26, CDK18, TGFBRAP1, USP30, KMT2C, CORO2B, ISG20, FIGN, IFIH1, RARA, DNAH17, ZC3H12A, ADAM12, ZNF14, VEGFA, FLRT3, BIRC3, H1-2, TADA2B, GPR37, CPEB3, CCDC62, MICAL2, TFEB, LHX2, ABL2, OLA1, PNP, SGK1, MRGBP, KLF10, CCNJ, TMEM184A, TENT4B
Column: mmc2.xlsx-Sheet1-Vero_E6_CoV-2_UP

Paper: PMC8020120 (part 2 of 7)
